Gene lists read by software from the paper's tables and supplementary files (Rummagene). Names were converted to human gene symbols, whatever the organism studied; row order is not kept.

Genes (2194): AANAT, AASS, ABCA1, ABCA6, ABCA7, ABCC1, ABCC6, ABCD1, ABHD12, ABHD2, ABI1, ABL2, ABLIM2, ABTB2, ABTB3, ACAA2, ACACB, ACE, ACER2, ACER3, ACO1, ACOD1, ACOT1, ACOT13, ACOT2, ACOT4, ACOT7, ACOT9, ACP2, ACP3, ACP5, ACRBP, ACSL1, ACSL3, ACSL4, ACSL5, ACTR3, ACVR1, ACVR1B, ACVR2B, ACVRL1, ADAM22, ADAM23, ADAM28, ADAM9, ADAMDEC1, ADAMTS10, ADAMTS2, ADAP2, ADAR, ADCY3, ADCY4, ADCY9, ADD3, ADGRD1, ADGRE3, ADGRG1, ADHFE1, ADM, ADM2, ADO, ADORA2B, ADPRH, ADPRS, ADRB2, ADTRP, AEBP1, AFAP1L2, AFF3, AFMID, AGAP1, AGPS, AGRN, AHNAK2, AHR, AHRR, AICDA, AIF1, AIFM2, AIMP2, AK4, AK5, AKAP19, AKR1A1, ALAS1, ALAS2, ALCAM, ALDH1A1, ALDH1A2, ALDH1L2, ALDH2, ALDH3B1, ALDOA, ALOX15B, ALOX5, ALPK1, ALPK2, ALPL, ALS2CL, AMDHD1, AMIGO1, AMPD3, AMZ1, ANG, ANK1, ANKK1, ANKRD1, ANKRD22, ANKRD29, ANKRD36, ANKRD50, ANKRD55, ANKZF1, ANXA1, ANXA11, ANXA2, ANXA4, ANXA5, AOAH, AOC1, AOC2, AP1S1, AP2S1, AP5B1, APBB1, APCDD1, APLP2, APOBEC2, APOBEC3A, APOBEC3B, APOC1, APOE, APOL1, APOL2, APOL3, APOL4, APOL6, APOO, APP, AQP3, AQP9, ARAP3, ARF4, ARFGAP3, ARHGAP10, ARHGAP18, ARHGAP22, ARHGAP31, ARHGAP44, ARHGAP6, ARHGAP8, ARHGAP9, ARHGEF10, ARHGEF11, ARHGEF4, ARHGEF5, ARID3A, ARL15, ARL4A, ARL4C, ARL8A, ARL8B, ARPC5, ARPIN, ARRDC2, ARRDC4, ARSB, ASAH1, ASAP1, ASAP2, ASCC3, ASCL2, ASF1B, ASGR1, ASGR2, ASPDH, ASPH, ASPHD1, ASRGL1, ASTL, ATF3, ATF5, ATG16L2, ATOH8, ATOSB, ATOX1, ATP13A3, ATP1B1, ATP1B3, ATP2A2, ATP5MC3, ATP6AP1, ATP6V0B, ATP6V0C, ATP6V0D1, ATP6V0D2, ATP6V1A, ATP6V1B2, ATP6V1C1, ATP6V1D, ATP6V1E1, ATP6V1F, ATP6V1H, ATP7B, ATP8B4, ATP9B, AXIN2, AZIN1, AZU1, B2M, B3GNT2, B3GNT5, B3GNT8, B4GALT2, B4GALT5, BAALC, BACE2, BAG1, BAIAP2, BAIAP3, BASP1, BATF2, BATF3, BAZ1A, BCAP31, BCAR3, BCAT1, BCL2A1, BCL2L1, BCL2L14, BCL6, BCL7A, BHLHE40, BHLHE41, BID, BIN2, BLOC1S2, BLVRA, BMAL2, BMF, BNC2, BOLA3, BPGM, BRI3, BRI3BP, BRICD5, BST2, BTG3, BYSL, C11orf21, C12orf42, C12orf60, C17orf58, C1QA, C1QB, C1QC, C1S, C1orf122, C1orf162, C1orf226, C1orf54, C1orf56, C2, C3, C3AR1, C5AR1, C5AR2, CA12, CA14, CA2, CABLES1, CABP4, CACHD1, CACNA1A, CACNA1F, CACNA1I, CACNA2D2, CACNB1, CADM1, CALCOCO1, CALHM6, CALR, CALU, CAMK2N1, CAMP, CANX, CAPG, CAPZA2, CARD6, CARD9, CARNS1, CASD1, CASP7, CASS4, CAT, CATSPER1, CAVIN1, CAVIN2, CBR1, CBS, CBX8, CCDC149, CCDC183, CCDC47, CCDC62, CCL13, CCL17, CCL19, CCL2, CCL20, CCL22, CCL24, CCL7, CCL8, CCN2, CCNA1, CCND1, CCNYL1, CCR1, CCR2, CCR3, CCR5, CCR9, CCRL2, CCT5, CD101, CD109, CD14, CD151, CD163L1, CD164, CD180, CD1C, CD1D, CD200, CD209, CD244, CD248, CD27, CD274, CD276, CD300A, CD300E, CD300LB, CD300LF, CD302, CD38, CD4, CD40, CD44, CD5, CD59, CD63, CD68, CD69, CD70, CD80, CD81, CD82, CD83, CD84, CD9, CD93, CDC14B, CDC25B, CDC42BPG, CDC42EP1, CDC42EP2, CDCP1, CDH23, CDHR1, CDHR2, CDHR3, CDK14, CDK18, CDK4, CDKN1A, CDKN1C, CDKN2B, CDKN2C, CDS1, CEACAM1, CEACAM4, CEACAM6, CEACAM8, CEBPB, CEBPD, CECR2, CELSR1, CEMIP2, CENPN, CENPW, CEP78, CERKL, CERT1, CES1, CETP, CFAP119, CFP, CHAC1, CHI3L1, CHI3L2, CHIT1, CHMP5, CHN2, CHRFAM7A, CHST11, CHST7, CHSY1, CIMAP1B, CIRSR, CISH, CKAP4, CKB, CLCF1, CLDN23, CLDND2, CLEC10A, CLEC11A, CLEC12A, CLEC17A, CLEC4E, CLEC6A, CLEC7A, CLIC1, CLIC4, CLIP1, CLMB, CLMN, CLTA, CLTC, CLTCL1, CMAS, CMKLR1, CMPK2, CMTM4, CMTM6, CMTM8, CMTR1, CNDP2, CNP, CNTNAP2, COBLL1, COL11A2, COL19A1, COL23A1, COL4A2, COL4A3, COL5A1, COL5A3, COL6A1, COL8A2, COLEC12, COPRS, CORIN, CORO1C, CORO2B, CORO6, COX17, COX7B, COXFA4L3, CPED1, CPM, CPVL, CREB3L4, CREB5, CREG1, CRIM1, CRIP1, CRISP3, CRISPLD2, CRYL1, CRYM, CSF1, CSF1R, CSF2, CSF2RB, CSF3R, CST3, CST6, CSTA, CSTB, CTDSPL, CTNNA1, CTNNBL1, CTSA, CTSB, CTSC, CTSD, CTSF, CTSH, CTSL, CTSW, CTSZ, CTTN, CTTNBP2, CUEDC1, CUX2, CX3CR1, CXCL1, CXCL10, CXCL11, CXCL13, CXCL16, CXCL2, CXCL3, CXCL5, CXCL8, CXCL9, CXCR1, CXCR2, CYB561A3, CYBB, CYBRD1, CYCS, CYGB, CYP1B1, CYP27A1, CYP27B1, CYP2E1, CYP2J2, CYP2S1, CYREN, CYSLTR1, CYSTM1, DAB2, DAGLA, DAGLB, DAPK1, DBI, DBP, DCHS1, DCST2, DCSTAMP, DCUN1D3, DDAH2, DDB1, DDIT3, DDO, DDX21, DDX60, DDX60L, DEFA1B, DENND2C, DENND5A, DEPDC7, DGKD, DHCR24, DHRS2, DHX58, DIRAS1, DLG4, DLG5, DMXL2, DNAAF11, DNAJA1, DNAJB11, DNAJB13, DNAJB5, DNAJC15, DNAJC25, DNAJC3, DNAJC6, DNPH1, DOCK3, DOCK4, DOK6, DPCD, DPEP2, DPEP3, DPH3, DPP3, DPYSL3, DRAM1, DRAP1, DRC10, DRC2, DRC4, DSC1, DSC2, DTHD1, DTNA, DTX1, DTX3L, DUOX1, DUSP10, DUSP5, DUSP6, DYNC1I2, DYNLL1, DYNLT1, DYSF, E2F1, E2F6, EAF1, EARS2, EBF1, EBI3, ECHDC3, ECM1, EDA, EDN1, EDNRB, EEF1AKMT3, EFCAB12, EFCAB13, EFCAB8, EFNA1, EFR3A, EGR1, EGR2, EHD3, EHD4, EIF2AK2, EIF2B3, EIF2S1, EIF4A1, EIF5A, ELAPOR1, ELAPOR2, ELFN1, ELL2, ELOC, EMC7, EMILIN1, EML6, EMP1, ENC1, ENDOV, ENO1, ENPP2, ENTHD1, ENTPD1, EPAS1, EPB41L1, EPB42, EPDR1, EPHA2, EPHA4, EPHB1, EPHB3, EPS8, EPSTI1, EPX, ERBB2, EREG, ERLIN1, ERP27, ERP44, ERRFI1, ESPL1, ETNK1, ETS2, ETV7, EVA1C, F13A1, F2RL1, F3, FAAH, FABP3, FABP5, FADS1, FADS3, FAHD2B, FAIM, FAM110B, FAM111B, FAM114A1, FAM124A, FAM135A, FAM13A, FAM153A, FAM161A, FAM209A, FAM20A, FAM20C, FAM216A, FAM229A, FAM234B, FAM43A, FAM89A, FAR2, FAS, FAT4, FAXDC2, FBLN2, FBN2, FBP1, FBXL16, FBXL20, FBXO32, FBXO6, FCER1A, FCER1G, FCER2, FCGR1A, FCGR2B, FCMR, FCN1, FCRL4, FDX1, FECH, FERMT3, FERRY3, FES, FFAR2, FGD2, FGD4, FGD6, FGF9, FGFBP2, FGFR2, FGGY, FGR, FICD, FILIP1L, FKBP15, FKBP1A, FKBP1C, FLNA, FLT1, FLT4, FLVCR2, FMN1, FMNL2, FMO5, FN1, FNDC3B, FNIP2, FOSL1, FOXP3, FPR2, FRMD3, FRMPD3, FRRS1, FRY, FSCN1, FSD1, FSD1L, FSTL1, FTH1, FTL, FUCA2, FUNDC2, FUOM, FUT4, FXYD6, FZD1, FZD2, FZD5, FZD7, G0S2, G6PC3, G6PD, GABBR1, GADD45B, GADD45G, GAL, GALE, GALNT3, GALNT6, GAPT, GAS2L3, GATM, GBA1, GBP1, GBP2, GBP3, GBP4, GBP5, GCH1, GCNT4, GCSAML, GDF15, GDI2, GDPD1, GDPD3, GDPD5, GEM, GET4, GFPT2, GGCT, GIMAP8, GJA3, GJB2, GJB6, GK, GK5, GKAP1, GLA, GLB1L2, GLI1, GLIPR1, GLIPR2, GLIS3, GLMP, GLRX, GLTPD2, GLUL, GLYATL1B, GM2A, GMFB, GMPR, GNAO1, GNB4, GNG5, GNLY, GNPDA1, GNS, GON7, GP1BA, GPA33, GPATCH4, GPC4, GPD1L, GPD2, GPNMB, GPR137B, GPR141, GPR146, GPR152, GPR160, GPR162, GPR183, GPR27, GPR34, GPR84, GPSM2, GPX3, GREM1, GREM2, GRIN2C, GRINA, GRN, GRTP1, GSAP, GSDMD, GSDME, GSN, GSR, GSTO1, GTF2IRD1, GTF3C6, GZMA, H1-0, H2AC18, H2BC18, H2BC21, HAAO, HABP4, HAMP, HAPLN3, HAVCR1, HAVCR2, HCAR2, HCAR3, HCK, HDAC5, HDHD5, HEBP1, HELZ2, HERC5, HERC6, HEXB, HGD, HGF, HHEX, HIGD1A, HIVEP3, HK2, HK3, HKDC1, HLA-B, HLA-C, HLF, HLX, HM13, HMGA1, HOPX, HPCAL4, HPS5, HRH1, HRH2, HS3ST2, HSD11B1, HSD17B14, HSD3B7, HSP90AA1, HSP90AB1, HSP90B1, HSPA1A, HSPA5, HSPA6, HSPA8, HSPB1, HSPE1, HSPG2, HSPH1, HTR3A, HTR7, HTRA1, HTRA4, HYAL2, HYLS1, HYOU1, ICAM1, IDH1, IDO1, IFFO1, IFI16, IFI27, IFI30, IFI35, IFI44, IFI44L, IFI6, IFIH1, IFIT1, IFIT2, IFIT3, IFIT5, IFITM1, IFITM10, IFITM3, IFNAR1, IFNG, IFNGR2, IFT38, IGF2BP3, IGF2R, IGFBP3, IGSF6, IGSF9B, IL10RB, IL11RA, IL12B, IL13RA1, IL15, IL15RA, IL18, IL18BP, IL1B, IL1RN, IL2, IL23A, IL24, IL27, IL31RA, IL36RN, IL3RA, IL4I1, IL6, IL7, IMPA2, INHBA, INKA2, INPP5D, INSR, IPO4, IQCN, IQGAP3, IQSEC2, IRAG2, IRAK1, IRAK2, IRF1, IRF5, IRF7, IRF8, IRF9, ISG15, ISG20, ISOC2, ISYNA1, ITGA4, ITGAM, ITGAX, ITGB8, ITPRIPL2, JAG1, JAKMIP2, JAKMIP3, JAML, JCHAIN, JMJD7-PLA2G4B, JUN, KALRN, KANK2, KARS1, KCNAB3, KCNE1, KCNJ5, KCNMB1, KCNMB4, KCNN4, KCNQ1, KCP, KCTD15, KDELR2, KDM1B, KEL, KIAA0825, KIAA0930, KIF11, KIF24, KIF26B, KIFC2, KIFC3, KIR3DL1, KIR3DL2, KIT, KIZ, KLF10, KLF2, KLF3, KLF5, KLF6, KLF7, KLF8, KLHDC7B, KLHL14, KLHL3, KLHL6, KLRC4, KLRF1, KLRG1, KMO, KPNA2, KPNB1, KREMEN1, KRT1, KRT5, KRT72, KRT73, KRT79, KYAT1, KYNU, L3MBTL4, LACTB, LAG3, LAGE3, LAIR1, LAMA3, LAMA5, LAMB2, LAMB3, LAMP1, LAMP2, LAMP3, LAP3, LAPTM4B, LBX2, LCN8, LCP2, LDLR, LEPROT, LGALS1, LGALS3, LGALS3BP, LGALS9, LGALS9B, LGALS9C, LGMN, LGR4, LGR6, LHFPL2, LIF, LILRA2, LILRA5, LILRA6, LILRB1, LILRB3, LILRB4, LILRB5, LIMCH1, LIMK1, LIMS1, LIN9, LINGO3, LIPA, LIPM, LMBR1L, LMNA, LMNB1, LMO2, LMTK1, LONRF1, LPAR1, LPAR6, LPCAT2, LPL, LRCH4, LRFN4, LRP12, LRP5, LRP8, LRPAP1, LRRC20, LRRC3, LRRC32, LRRC39, LRRC4, LRRC46, LRRC4B, LRRC59, LRRN3, LSP1, LSS, LTA, LTB4R, LTB4R2, LTK, LY6E, LY96, LYN, LYPD3, LYSET, LYZ, M6PR, MACC1, MAFB, MAFF, MAGED4, MAGED4B, MAML3, MAN2A2, MAOA, MAP1A, MAP2K6, MAP3K9, MAP4, MAP4K2, MAP4K3, MAP7, MAPK11, MAPK13, MAPK6, MAPK8IP3, MARCO, MARVELD1, MAST4, MATK, MBNL2, MCEMP1, MCL1, MCM7, MCOLN1, MCOLN3, MCRIP1, MCRIP2, MCTP1, MCU, MDGA1, ME1, ME2, MEF2C, MEGF6, MEGF9, MELTF, MEOX1, MET, METTL1, MEX3B, MFAP5, MFGE8, MFSD12, MFSD2A, MGAT1, MGAT5B, MGLL, MGST1, MGST2, MGST3, MIB2, MICB, MICU1, MINDY1, MITF, MLC1, MLKL, MME, MMP14, MMP19, MMP2, MMP23B, MMP24, MMP7, MMP9, MN1, MNMIP1, MOB3B, MOB3C, MOCS1, MORN3, MOV10, MPDU1, MPP1, MPST, MPZ, MPZL1, MPZL2, MPZL3, MRAS, MRC2, MREG, MRPL14, MRPL15, MRPL27, MRPS28, MRTO4, MS4A14, MS4A4A, MS4A6A, MS4A6E, MSANTD3, MSC, MSR1, MT1E, MT1G, MT1H, MT1M, MT2A, MTCH2, MTF1, MTHFD1L, MTHFD2, MTHFS, MTMR11, MTSS1, MTURN, MTX2, MUC1, MUC20, MVB12A, MVP, MX1, MX2, MXD3, MXI1, MYCL, MYD88, MYDGF, MYH7B, MYLK4, MYO10, MYO1E, MYOF, MYOM1, N4BP1, NABP1, NACC1, NADK, NAGK, NAIP, NAMPT, NANS, NAPA, NAV1, NBN, NCALD, NCEH1, NCF1, NCF2, NCF4, NCR3, NCS1, NDFIP2, NDUFA9, NDUFAF1, NECTIN2, NECTIN4, NEFH, NEIL1, NEK6, NENF, NEURL3, NEXMIF, NEXN, NFE2L2, NFIA, NFIX, NFKBIA, NFKBIE, NFXL1, NHS, NHSL1, NHSL2, NIBAN2, NIBAN3, NINJ1, NINJ2, NIPAL2, NIPAL4, NIPSNAP3B, NLN, NLRP1, NLRP12, NLRP3, NMB, NME1, NME8, NMI, NMUR1, NOD1, NOL3, NOL4L, NOP10, NOTCH3, NPC1, NPC2, NPIPB6, NPL, NPR1, NPTX1, NQO1, NR1H3, NR4A1, NR4A2, NRAS, NRBP2, NRCAM, NRG1, NRGN, NRIP3, NRN1L, NRP1, NRP2, NRROS, NSUN7, NT5C2, NT5DC2, NT5E, NTAN1, NTHL1, NTN5, NUAK1, NUB1, NUCB1, NUDT14, NUS1, NUTM2G, NXPH4, OAS1, OAS2, OAS3, OASL, OAZ2, OBSCN, OCSTAMP, ODC1, OLFM1, OLIG2, OPHN1, OPLAH, OPRL1, OPTN, OR52N4, ORM2, ORMDL2, OSBPL10, OSBPL1A, OSGIN1, OSGIN2, OTOA, OTULINL, OXER1, P2RX2, P2RX4, P2RX5, P2RX7, P2RY1, P2RY6, P2RY8, P4HA2, P4HB, PACC1, PADI2, PADI4, PAICS, PAK1IP1, PALD1, PANX1, PAPLN, PAPSS1, PAQR7, PARM1, PARP10, PARP11, PARP12, PARP14, PARP9, PARVB, PASK, PATL2, PBDC1, PBXIP1, PCDH1, PCDH12, PCDH9, PCK2, PCMT1, PCOLCE, PCSK6, PDCD1LG2, PDE4DIP, PDE7B, PDGFA, PDGFC, PDGFD, PDIA3, PDIA4, PDIA5, PDIA6, PDLIM4, PDLIM5, PDLIM7, PDPN, PDSS1, PDXK, PDZD4, PEAK3, PEG10, PELI2, PEPD, PER1, PFKFB3, PFKP, PGAM1, PGAM4, PGAP1, PGD, PGLYRP1, PHLDA1, PHLDA2, PHLDA3, PHLDB1, PHOSPHO1, PHPT1, PI4K2A, PI4K2B, PID1, PIK3AP1, PIK3R1, PIK3R3, PIM1, PIM2, PIM3, PIP5K1B, PIPOX, PIR, PITPNM2, PKD2L1, PKIB, PKM, PLA2G4C, PLA2G7, PLAU, PLAUR, PLB1, PLBD1, PLBD2, PLCB2, PLCD1, PLCD3, PLCH2, PLD1, PLD3, PLEK, PLEKHA1, PLEKHA7, PLEKHB2, PLEKHG1, PLEKHG5, PLEKHH2, PLEKHO2, PLGRKT, PLIN2, PLIN3, PLK2, PLOD3, PLPP3, PLPP6, PLPPR2, PLSCR1, PLTP, PLVAP, PLXDC1, PLXNA1, PLXNA2, PLXNC1, PML, PMM2, PNKD, PNPLA1, PNPLA7, PNPT1, PODN, POMP, PON2, POU2F2, POU6F1, PPARG, PPARGC1B, PPFIA4, PPIL1, PPM1F, PPM1H, PPM1L, PPP1R14B, PPP1R15A, PRDX1, PRDX4, PRKAG3, PRLR, PROCA1, PROK2, PRR11, PRR29, PRRT1, PRSS23, PRSS36, PRSS53, PRXL2A, PRXL2C, PSAP, PSAT1, PSD3, PSMA3, PSMA4, PSMA5, PSMA6, PSMA7, PSMB1, PSMB10, PSMB2, PSMB5, PSMB6, PSMB7, PSMB8, PSMB9, PSMC1, PSMC2, PSMC3, PSMD1, PSMD11, PSMD14, PSMD8, PSME1, PSME2, PSRC1, PSTPIP2, PTAFR, PTCH1, PTGDR, PTGER2, PTGFRN, PTGR1, PTGS1, PTGS2, PTMS, PTPN12, PTPRE, PTPRF, PTX3, PUS7, PVR, PXDC1, PXN, PYGM, RAB10, RAB13, RAB1A, RAB20, RAB37, RAB38, RAB39A, RAB3D, RAB3IL1, RAB42, RAB5IF, RAB7A, RAD51AP1, RAI14, RALA, RALB, RAMP1, RAP1GAP2, RAPGEF2, RARG, RASA4, RASAL1, RASAL2, RASGEF1A, RASGEF1B, RASGRF1, RASGRP2, RASGRP3, RASGRP4, RASSF1, RASSF2, RASSF6, RASSF8, RBCK1, RBL2, RBM47, RBMS1, RBMS2, RBP1, RBP7, RCBTB2, RCN1, RDX, RELB, RELL1, REM2, RENBP, REPS2, RET, REV3L, RFX2, RGCC, RGL1, RGL2, RGMA, RGS1, RGS14, RGS16, RGS18, RGS2, RHBDF2, RHEB, RHOQ, RHOU, RIGI, RILP, RILPL2, RIMBP2, RIMBP3C, RIN1, RIN2, RIPK2, RIPOR2, RIT1, RMDN3, RMI2, RNASE1, RNASE2, RNASE6, RNF125, RNF13, RNF130, RNF144B, RNF166, RNF19B, RNF213, RNF217, RNF24, RNF39, RNF44, RNFT2, RNH1, RPF2, RPGRIP1, RPN1, RPS6KA2, RRAGC, RRAGD, RRBP1, RRP1, RRP12, RSAD2, RTCB, RTN1, RTN2, RTN4, RTP4, RUBCNL, RUMY1, RUNX1, RUSC2, S100A11, S100A12, S100A4, S100P, S1PR5, SAMD12, SAMD3, SAMD4A, SAMD9L, SAP30, SAT1, SAV1, SBNO2, SCARB2, SCARF1, SCARF2, SCCPDH, SCD, SCIMP, SCIN, SCN4A, SCNN1A, SCO2, SCPEP1, SDC2, SDC3, SDC4, SDCBP, SDF2L1, SDHB, SDK1, SDK2, SDS, SDSL, SEC61A1, SEC61B, SEC61G, SECTM1, SELENON, SELENOP, SELENOS, SEMA3C, SEMA4A, SEMA4B, SEMA4C, SEMA4G, SEMA6C, SERPINB2, SERPINE1, SERPINF1, SERPINF2, SERPING1, SERTAD1, SESN3, SGCD, SGK1, SGSM1, SGTB, SH2D3A, SH3BGRL3, SH3BP4, SH3BP5, SH3PXD2B, SHB, SHFL, SHOX2, SIGIRR, SIGLEC1, SIGLEC12, SIGLEC14, SIGLEC9, SIPA1L2, SIRPA, SIRPB2, SIRT4, SLAMF7, SLAMF8, SLAMF9, SLC11A1, SLC12A3, SLC12A8, SLC14A1, SLC15A3, SLC16A10, SLC16A11, SLC16A3, SLC19A1, SLC1A2, SLC1A3, SLC1A4, SLC1A5, SLC1A7, SLC22A23, SLC25A13, SLC25A24, SLC25A34, SLC25A43, SLC26A11, SLC27A3, SLC28A3, SLC29A3, SLC2A6, SLC30A1, SLC31A1, SLC31A2, SLC35B1, SLC35E4, SLC36A1, SLC38A6, SLC39A1, SLC39A11, SLC39A8, SLC3A2, SLC41A2, SLC43A3, SLC46A1, SLC46A2, SLC49A3, SLC49A4, SLC4A7, SLC52A2, SLC66A1, SLC6A12, SLC6A6, SLC6A8, SLC7A11, SLC7A5, SLC7A7, SLC9A3, SLCO2B1, SLFN14, SLIRP, SMAGP, SMCO4, SMIM10L2A, SMIM3, SMIM30, SMPDL3A, SMS, SMTNL1, SNED1, SNN, SNTB1, SNX10, SNX12, SNX21, SNX24, SNX8, SNX9, SOAT1, SOCS1, SOCS2, SOCS3, SOD2, SORBS3, SORL1, SORT1, SP110, SPART, SPATA6L, SPATS2L, SPCS2, SPHK1, SPINK1, SPIRE1, SPIRE2, SPOCD1, SPON2, SPP1, SPPL2A, SPR, SPRED1, SPRED2, SPRY2, SPSB1, SPTBN1, SPTBN4, SQOR, SRC, SREBF1, SSBP2, SSTR2, ST14, ST18, ST3GAL5, ST8SIA1, ST8SIA4, STAB1, STAC, STARD3NL, STARD8, STAT1, STAT2, STAT3, STEAP3, STEAP4, STIP1, STK3, STK38, STK38L, STK40, STKLD1, STMN3, STOM, STRIP2, STT3A, STX11, STX3, STX4, SUCNR1, SULT1A4, SULT1C2, SYCP2, SYNGAP1, SYP, SYTL1, SYTL3, TAF13, TAF4B, TALDO1, TAMALIN, TANK, TAP1, TAP2, TAPBP, TARS1, TBC1D1, TBC1D2, TBC1D30, TBL1X, TBXAS1, TCAF2, TCEA3, TCEAL9, TCF7L1, TCF7L2, TCIRG1, TCN2, TCP11L2, TDP2, TDRD6, TDRD7, TDRD9, TEAD2, TENM1, TESC, TET1, TFCP2L1, TFEC, TFG, TFPI, TFR2, TFRC, TGFBR3, TGM2, TGM3, THBS1, TICAM1, TIGD3, TIMD4, TIMM10, TIMM8B, TIMP2, TIMP3, TIPARP, TIPE2, TJP2, TJP3, TKTL1, TLE1, TLE2, TLN2, TLNRD1, TLR2, TLR4, TLR5, TLR6, TLR7, TM4SF1, TM4SF19, TM6SF1, TMBIM1, TMC8, TMED9, TMEM106A, TMEM107, TMEM121B, TMEM126A, TMEM132A, TMEM135, TMEM138, TMEM140, TMEM144, TMEM150B, TMEM154, TMEM158, TMEM163, TMEM169, TMEM170B, TMEM185B, TMEM200A, TMEM204, TMEM208, TMEM217, TMEM236, TMEM255A, TMEM38B, TMEM45B, TMEM51, TMEM53, TMEM63C, TMEM70, TMEM71, TMEM86A, TMIGD3, TMSB10, TMT1A, TMT1B, TMTC1, TNF, TNFAIP2, TNFAIP6, TNFRSF10C, TNFRSF11A, TNFRSF12A, TNFRSF21, TNFRSF4, TNFRSF8, TNFRSF9, TNFSF10, TNFSF13B, TNFSF14, TNFSF15, TNIP3, TNNI2, TNNT1, TNNT2, TNNT3, TNS3, TNXB, TOB1, TOGARAM2, TOMM40, TOP2A, TOR1B, TPCN1, TPCN2, TPM2, TPM3, TPM4, TPMT, TPPP, TPRA1, TPSAB1, TRAF2, TRAF3IP3, TRAFD1, TRAM2, TREM1, TRERF1, TREX1, TRIB1, TRIB2, TRIM14, TRIM2, TRIM21, TRIM22, TRIM25, TRIM47, TRIM5, TRIM69, TRIM7, TRIM73, TRIM74, TRIP6, TRMT5, TRPC1, TRPS1, TRPV1, TRPV2, TRPV4, TSC22D3, TSPAN14, TSPAN15, TSPAN18, TSPAN32, TSPAN33, TSPO2, TST, TTC16, TTC7B, TTC9, TTLL3, TTLL4, TTYH2, TTYH3, TUBA1B, TUBA1C, TUBB, TUBB1, TUBB2A, TUBB2B, TUBB4A, TUBB4B, TUBB6, TXN, TXNDC17, TXNRD1, TYMP, UBASH3B, UBC, UBE2D1, UBE2E1, UBE2E2, UBE2J1, UBE2L6, UBE2S, UBE2Z, UBTD1, UBTD2, UBXN11, UCHL1, UGCG, UGDH, UGP2, ULK1, UNC13B, UNC93B1, UPP1, UQCC2, USP18, USP53, USP6NL, UTS2, VAC14, VAMP1, VAMP5, VASP, VAT1, VCAN, VCP, VDAC1, VDR, VEGFA, VENTX, VIM, VIPR1, VMO1, VNN1, VNN2, VPS26A, VPS37C, VSIG1, VSIG10, VSIG10L, VSIG4, VSIR, VWA5A, VXN, WARS1, WASF1, WDFY1, WDFY2, WDR17, WDR54, WHRN, WNT1, WNT10B, WNT2B, WNT7A, WSB2, XAF1, XYLT1, YPEL1, YPEL3, YPEL4, YWHAE, YWHAG, ZBTB16, ZBTB18, ZBTB46, ZBTB7C, ZC3H12A, ZC3H12C, ZCCHC2, ZDHHC11, ZDHHC11B, ZDHHC23, ZFHX3, ZFP36L2, ZFYVE16, ZMIZ1, ZMPSTE24, ZMYND10, ZNF257, ZNF267, ZNF345, ZNF365, ZNF366, ZNF418, ZNF438, ZNF442, ZNF467, ZNF491, ZNF503, ZNF516, ZNF540, ZNF697, ZNF704, ZNF831, ZNF860, ZNF862, ZNFX1, ZNRF1
Column: Table_6.xlsx-sh_vil_vs_ch_nil_LogFC0_58-Present_in_CH_nil_abstent_in_Sh_nil
Caption: and 287 were unique to infection with CHR strains (159 down- and 128 upregulated) (**Table S6**)  Click here for additional data file

Genes (287): ABCA3, ABCE1, ABCG2, ABHD15, ABI2, ACOT11, ACP6, ADAM10, ADAM17, AIM2, AKNA, ALG14, ALG5, AMN, AMOT, AMPD2, ANPEP, AP1AR, AP3S1, AP3S2, APOLD1, ARHGAP32, ARHGEF18, ARL4D, ASAP3, ATG2A, ATG3, B3GAT1, BACH1, BAD, BAIAP2L2, BCR, BEND4, BLVRB, BLZF1, BPI, BTG2, BUB1, C16orf54, C1GALT1C1, C3orf38, CAPN12, CAPN5, CARHSP1, CCDC136, CCDC157, CCDC170, CCDC71L, CCDC88A, CD58, CD79A, CD79B, CDKN1B, CETN2, CHMP2B, CHN1, CHRNE, CHUK, CLEC4A, CNNM3, CNTLN, COA6, COCH, COL9A3, CPEB2, CRYBG2, CST7, CTNNBIP1, CXCR4, CXCR5, CYB5R4, DDHD1, DGAT2, DGKH, DHRS13, DHRS9, DMD, DNASE1L3, DNM3, DNMBP, DOCK7, DOK7, DOP1B, DOT1L, DTX4, DUSP8, EAF2, EBF4, EID1, EIF2S2, ELFN2, EMC2, EOGT, EPHB6, ERICH3, ESF1, ETF1, FAM117B, FAM241A, FOS, FOXO4, FOXRED2, FPR1, FRAT1, FRG1, FYN, GCSH, GFM1, GLRX3, GLS, GNAI3, GNMT, GPR153, GPRASP3, GTPBP2, HAL, HESX1, HEXIM2, HOMER2, HOXC4, HP, HSPA4, ICA1L, ID3, IER3, IFFO2, IMPDH1, IQGAP2, IRF2, IRS2, ITGA7, ITPKB, IZUMO4, JAK2, KCNH3, KCNJ1, KCNJ11, KCNJ15, KCTD1, KIAA1614, KIF1B, KIF21B, KIR2DL1, LAMTOR3, LARGE1, LARGE2, LARP4, LETM2, LLGL2, LPAR5, LST1, LTBP2, LTF, LY9, MACROD1, MACROH2A1, MAP3K7CL, MAPRE3, MNDA, MORC4, MORN2, MRPL13, MT1A, MT1X, MTSS2, MYL9, MYO15A, NANP, NDRG2, NDUFAB1, NDUFB3, NHLRC1, NLRC5, NPTXR, NT5C3A, NUDCD1, OGFR, ORC1, OSM, OSTC, P3H3, PATL1, PCGF5, PCSK4, PDCD10, PDK2, PF4, PHF11, PHLPP1, PIANP, PLA2G4A, PLLP, POFUT3, PPM1K, PPP2R2B, PRC1, PRDM8, PRG4, PRSS21, PTP4A1, PUM3, QPCTL, RAB18, RANGRF, RASA4B, RBBP8, RBKS, REC8, RGS12, RHOC, RIN3, ROBO1, RORC, RP2, RSRC1, RUMY2, S1PR4, SAMD9, SCFD1, SCN3A, SEC14L2, SH2D2A, SHF, SIGLEC15, SIGLEC6, SLC17A5, SLC22A1, SLC24A3, SLC4A4, SMAD6, SNRPG, SP100, SPATC1L, SPINT1, SPNS3, SRFBP1, SSB, STXBP5, TAL1, TBC1D10C, TBCA, TBK1, TDRD3, THBD, THOC7, THSD1, TIE1, TIGAR, TIMM17A, TK2, TLR3, TMC4, TMC6, TMEM176A, TMEM176B, TMEM39B, TMEM44, TMX1, TNFRSF13C, TRAM1, TRANK1, TRIP4, TSPAN3, TTLL1, TUBG1, UACA, UBQLNL, UEVLD, UGGT2, UNC119, USO1, USP13, UTP18, VWCE, WDR12, ZBP1, ZC3HAV1L, ZFP30, ZFPM1, ZHX3, ZMYND15, ZNF250, ZNF425, ZNF609, ZNF652, ZNF703, ZNF80
Column: Table_6.xlsx-Unique_Sh_Unique_Ch-Present_in_CH_nil_abstent_in_Sh_nil
Caption: and 287 were unique to infection with CHR strains (159 down- and 128 upregulated) (**Table S6**)  Click here for additional data file

Genes (380): AAK1, ABCA5, ABCC5, ABCG1, ABLIM3, ACAN, ACCS, ACSM1, ACSM3, ACTG1, ADAMTS14, ADCK2, ADGRE2, AFAP1, AGER, AGPAT2, AGTPBP1, AHCY, AHI1, AK9, AKAP7, AKAP9, AKT1S1, AMY2B, ANGPTL6, ANKRD26, ANKRD36B, ANKRD36C, ANOS1, APAF1, ARG1, ARHGDIA, ARHGEF10L, ARL6, ARNT2, ARRDC5, ASB14, ASIC3, ATG4C, ATM, B3GALT2, BACE1, BACH2, BANF1, BATF, BCKDK, BCL3, BEST1, BEX3, BOLA2B, BRSK1, BRWD1, BTBD8, C10orf95, C17orf67, C2orf92, C3orf52, CAMK4, CARF, CASP2, CATSPERB, CCDC144A, CCDC171, CCDC18, CCDC180, CCDC188, CCDC28B, CCDC86, CD160, CD53, CDC7, CDCA7, CDH1, CENPK, CEP126, CEP85L, CEP97, CFAP44, CFAP70, CFL1, CGAS, CGN, CHCHD10, CHCHD2, CHMP2A, CITED4, CKS1B, CKS2, CLC, CLEC4D, CLHC1, CLIC2, CLK1, COLGALT1, COQ8A, COX8A, CRELD2, CSGALNACT1, CTNS, CUZD1, CYP2D6, CYP4F3, DEFA3, DGKE, DHRS7B, DLEC1, DLL1, DOHH, DPY19L1, DPY19L4, DRC8, DSE, DSG2, DTNBP1, DUSP1, DYNC2H1, DZIP1L, ECI2, EDEM2, EFCAB7, ENPP3, ENPP5, EPHB2, ERO1B, ERV3-1, EVI2B, EXTL2, FAM8A1, FBXO10, FGFR4, FGL2, FOSB, FOXM1, FSIP2, FST, FSTL3, GART, GCC2, GCHFR, GCNA, GET3, GFRA2, GLMN, GOLIM4, GPM6B, GPR18, GPR35, GPX4, GRM2, GSTM2, H3-3B, HACD4, HDAC7, HEATR5B, HECA, HGSNAT, HLA-A, HPGD, HSD17B12, HSPBAP1, IFT80, IKZF2, IL2RA, IL7R, ITGA9, ITIH2, JOSD2, JUP, KCNAB1, KCND1, KCNE5, KCNJ2, KCNT1, KCTD12, KIAA1586, KIF19, KIF27, KLHDC1, KLRC1, KLRK1, KPTN, L1CAM, L3MBTL1, LDHA, LDHAL6A, LEAP2, LGI4, LRP3, LRRC1, LY6G5B, MAP3K1, MAPRE1, MASP2, MED8, MGAT4A, MICOS13, MLLT11, MRPL44, MS4A3, MT1F, MYH10, MYL6, MYO7B, NAAA, NCLN, NDST1, NDUFA1, NDUFB9, NEU1, NEU4, NFE2L1, NFKB2, NFKBIB, NKTR, NLGN3, NPHP3, NPIPB15, NPR2, NPRL2, NPTN, NR6A1, NRG4, NRL, NT5M, NUBP1, NUDT13, OCM, OGFRL1, OGT, OLR1, OR2A4, OR2A7, OSBPL5, OTUB2, OVGP1, PBLD, PCBD1, PCCA, PCMTD2, PCSK7, PDE3B, PGK1, PIGF, PILRA, PLAT, PLEKHM2, PLGLB1, PMEPA1, PPDPF, PPIB, PPOX, PRELID1, PRIMPOL, PRKCA, PRKRIP1, PROCR, PRR16, PRRT2, PRXL2B, PSMC4, PSMD3, PTBP2, PTPA, PTPN1, PTPN22, PTPN9, PYHIN1, PYROXD2, QPCT, RAD54B, RASA2, RFX7, RNF175, RNF185, ROM1, ROMO1, RYR3, S100A1, S100A10, S100B, SAXO4, SELP, SEPHS2, SERPINA1, SH2D1A, SH3BGRL2, SLC13A4, SLC16A6, SLC18A2, SLC23A3, SLC25A32, SLC2A3, SLC2A8, SLC35A1, SLC46A3, SLC4A10, SLC7A1, SLF1, SMAD3, SMC4, SND1, SNRPN, SOWAHC, SOX8, SPACA9, SPDYE2, SPDYE5, SPEF2, SPRY3, SQLE, SQSTM1, SRI, SRM, ST3GAL4, STAP2, STARD13, STRC, SULF2, SULT1A1, SULT1B1, SUSD6, SYCE1L, SYNPO, TBC1D22B, THBS4, TIFA, TINCR, TMEM91, TMOD2, TNFRSF18, TNFSF13, TNFSF9, TNNC1, TP53INP1, TPH1, TPP2, TPST1, TRAF3, TRIM36, TRIP10, TSPAN9, TTC13, TTC21B, TUBA3D, TXNDC16, UBAP1L, UBE2V1, UBN2, UNC5CL, USP44, USP45, VEGFB, WBP1, WDR19, WDR62, WEE1, WIPI1, XBP1, XCL1, YRDC, ZBTB20, ZBTB26, ZBTB44, ZDBF2, ZEB1, ZNF117, ZNF33B, ZNF441, ZNF443, ZNF483, ZNF563, ZNF577, ZNF599, ZNF600, ZNF662, ZNF790, ZNF808, ZNF835, ZNF836, ZNF883
Column: Table_6.xlsx-Unique_Sh_Unique_Ch-Present_in_Sh_nil_abstent_in_CH_nil
Caption: and 287 were unique to infection with CHR strains (159 down- and 128 upregulated) (**Table S6**)  Click here for additional data file

Paper: PMC8453012 (part 2 of 3)
